Source: Rummagene, which extracts columns of genes from supplementary tables. Genes are given as human symbols even where the study used another organism, and not in the table's order.

Genes (827): SEC63, MTPAP, ZCCHC9, NCBP3, RPS17, LSM3, EIF1AX, MDH2, EIF4G2, YTHDC1, PCBP1, SF3B2, TSNAX, NQO1, P4HB, NOL11, TCP1, SRSF10, UBE2O, MEPCE, RPS23, PRKDC, DDX31, RBM19, BRIX1, MYBBP1A, HNRNPCL1, RPS2, RPL13A, NTPCR, TCERG1, NKRF, SERBP1, FUBP3, NMD3, PABPC4L, RPS18, PATL1, LLPH, DDX1, LRRC59, TIA1, MBNL2, BMS1, MECP2, PURA, NFX1, RBMS2, YWHAZ, GEMIN5, RRP12, HNRNPR, NDUFV3, SUGP2, RPL13, DDX6, TACO1, LARP1B, CSTF3, GNL2, ARCN1, RPS25, PPHLN1, RPS11, SUPV3L1, GNL3, YTHDF1, CPSF4, RPS8, LRP1, SUGP1, RPS19, CELF1, SREK1, EBNA1BP2, RPL29, SRP72, MRPL13, DEK, ESRP2, MRPS18C, EEF2, TNRC6B, MRPS9, PRMT1, TES, NUFIP2, MRPS35, FTSJ3, CSE1L, HMGB2, DAP3, G3BP2, SNW1, SUB1, U2SURP, PUS1, RBM6, KIF1C, FASN, HNRNPLL, PES1, HNRNPA2B1, HNRNPL, RRP1B, RPL32, RBM42, RC3H1, EIF4H, SPATS2, RPL15, RBMX, FASTKD5, PUM2, PPAN, IGF2BP2, RPL6, MTHFSD, PWP2, CCDC86, RC3H2, YWHAE, EIF4G1, FLNB, RBM14, YLPM1, TOP3B, SNRPA1, TUFM, GSPT2, ALDH6A1, TDRD3, HEATR1, ATP1A1, KHDRBS1, ATP5F1C, PRPF8, RPS20, RAVER1, PYM1, PEG10, PTCD3, TRNAU1AP, POLDIP3, ZC3HAV1, SRSF6, ELAVL1, PABPN1, UBAP2, LARP1, QKI, NHP2, KDM5A, RPL7, DDX27, TRUB2, NAP1L1, SF3B6, UBAP2L, SF1, MBNL1, POLR2A, SRP54, ZFP36L2, RPL7A, CAPRIN1, SUPT16H, MRPL1, WDR75, ERAL1, RPL14, LRRC47, NOP58, CPSF7, ABT1, PARP12, TOP1, RAVER2, NOL6, SRSF2, SLC25A5, RPL24, RTRAF, SMNDC1, PRPF31, HNRNPU, SNTB2, RPS10, SARNP, ALKBH5, PKM, EDF1, SRSF4, POLR2B, DDX3X, RPS16, NOLC1, DDX42, RPL27, TRA2B, TCOF1, REXO4, C11orf68, NAF1, ERI3, ZNF385A, H1-4, RPS26, LSM4, MAZ, PDIA3, GAR1, ZCCHC17, FUBP1, SLTM, CCDC9, DDX18, SAP18, HSPA5, MRPL22, DHX16, ZC3H15, FYTTD1, GPATCH4, RBM38, CPEB4, RPL36, RPS3, LSM2, DHX30, SRFBP1, U2AF2, LUC7L3, H1-0, KTN1, MBNL3, SUCLG1, KRR1, RPL17-C18orf32, NUCLEOLIN, TMEM214, HSPD1, HSPA1B, CALD1, FMR1, PUM3, NGDN, H1-2, SPTAN1, POLR1G, GRWD1, RRP8, RALY, SNRPD1, APOBEC3C, CEBPZ, NOL7, METTL16, PPP1R10, MTDH, ZC3H14, RRP7A, RPL31, ACIN1, PDAP1, SYNE1, NOP9, MRPL39, RTN4, FASTKD1, MRPL37, ZNF326, RPS19BP1, CCAR2, SSRP1, H1-3, AGO2, DDX47, SEC61B, HSPB1, ZCCHC8, MSI1, IPO5, PTBP3, BCLAF1, HNRNPK, ISY1, DDX5, DDX17, NOP53, RRBP1, RBM4B, HSP90AA1, NUCKS1, EIF4G3, HDGF, RRS1, ETF1, DCAF13, PSIP1, TUT4, FNDC3B, MOV10, HMGB1, PFN1, RAMAC, ENO1, RBM12B, TRMT2A, UPF3B, RACK1, MFAP1, DYNC1H1, UTP3, RPL35A, BTF3, MTIF2, RNPS1, RPS27A, UTP20, TRA2A, TRMT1L, RPL10, SRSF11, SPATS2L, USP42, URB1, HNRNPC, PSMD4, MRPL42, R3HDM1, R3HDM2, TSFM, UCHL5, RPL27A, PPIA, CSTF2, LRPPRC, PNO1, CPSF6, CSTF2T, NOC4L, TEFM, RPL12, GCN1, PPIL4, POLRMT, RPS15, PHF5A, RCC2, LYAR, CISD2, PA2G4, ZNF638, DDX39B, RPL28, STAU1, PARP1, TFAM, SNRPD2, NIFK, RBM34, HNRNPAB, SRRM1, ASCC3, CMSS1, SLIRP, NAT10, EIF4A1, TXN, YTHDC2, DDX10, HELZ, RPL21, IMP3, CNOT1, HNRNPH2, DDX50, CTTN, UTP25, NOC2L, DHX8, TIAL1, ALDOA, EXOSC6, ANXA2, PRRC2B, DDX41, UTP15, RPL4, SAFB, SRP14, HSD17B10, RPN1, THUMPD1, RBMX2, RAN, GOLGA4, RPS9, TUT7, FXR1, CHD2, SON, CIRBP, SUMO2, YBX3, RPL3, SYNCRIP, STAU2, ZC3H7B, ANKRD17, DDX51, RBM22, DAZAP1, GTF2F1, ZC3H7A, YBX2, RBM28, FARSB, XPO5, SRRM2, AQR, GNL3L, MRPL44, MRPL41, RBM7, YWHAG, CLTC, RBMXL1, FASTKD4, C1orf35, ZNF598, UTP11, PTBP2, NOP14, SYF2, RPS28, BYSL, DHX15, UTP14A, LARP4, BLTP2, PRR3, CNOT4, RPL22, ELAC2, RBM25, WDR46, NOP2, PELP1, AGO3, USO1, RPLP0, CLK3, TRMT10A, MRPS23, BAG4, TNRC6A, RPL10A, PRPF40A, YARS1, RBM5, UPF1, AKAP8L, DHX29, SFPQ, RPL18A, STIP1, USP10, FXR2, HNRNPM, CHERP, RBM27, TFB2M, ZC3H8, PCBP2, RRP1, NOP56, COA6, TMSB4X, VCP, LSM1, NSUN2, KPNB1, SNRPD3, ADAR, XRCC5, DIMT1, MSI2, SNRPA, ATXN2, RPS7, TNS1, DDX28, PRRC2C, DCN, DHX57, EIF4E, GRSF1, NPM3, ELAVL3, RPUSD3, HNRNPH3, ATP5F1A, RPUSD4, MRPL28, PSPC1, HSP90B1, SRRT, IGF2BP3, FAU, CHTOP, NSUN5, CSDE1, SRPK2, COL14A1, GIGYF2, MRPL27, SRBD1, PRKRA, DHX9, SNRNP200, PCBP4, HNRNPH1, GANAB, YTHDF3, RRP36, LARP4B, HNRNPD, SF3A3, SF3B4, DHX36, MAP4, PRP4K, MRM3, TRMT10C, EIF3D, PRPF38A, ACAA2, RBBP6, PUS7, BICC1, RBM4, NOM1, SRSF5, EIF2S2, FSAF1, MRPL14, RBM15, UBA1, AKAP8, IGF2BP1, PPIE, RPRD1B, SAFB2, THRAP3, EIF1B, ZNFX1, RPS14, NOL8, CSRP1, OTUD4, EIF5B, ZC3H10, LSM14A, YTHDF2, HNRNPDL, TAGLN2, PPIG, HOOK1, MRPS5, RBM12, HNRNPUL2, CPEB2, XRCC6, TSR1, KRI1, CNBP, WDR33, FBL, MATR3, SRPRA, CKAP4, RPL23, MYH9, H1-5, ZFR, PDCD11, ZC3H18, RBM47, XRN1, FUS, RPL30, FLNA, PUF60, MAPRE1, YBX1, SBDS, FKBP3, HSPA9, MAK16, AHNAK, TARDBP, EIF5, MKI67, SART3, ZRANB2, RPL23A, ZCRB1, POP1, CFL1, EIF3L, SPOUT1, HMGB3, SRSF3, RBM14-RBM4, HELZ2, PURB, PPRC1, RBM39, SART1, SSBP1, NOC3L, EMG1, NUDT21, SUPT5H, RPS4X, RPS13, CANX, RPS24, SUPT6H, UTP18, ILF3, SSB, PNN, GTPBP4, SUMO1, NGRN, RPL19, RPS15A, CCDC59, PUM1, NME1, RPS5, ABCF1, UBE2L3, ESF1, DDX24, NXF1, RPL18, WDR3, API5, HNRNPA3, LUC7L2, SF3A2, RPF2, FASTKD2, EIF3C, SRSF7, MRPS24, CPEB3, EEF1A1, PABPC1, FIP1L1, TSLIG3A, MEX3A, EWSR1, SNU13, NOP16, EIF4A2, CCDC137, C1orf52, EFTUD2, FAM120C, HSPE1, TENT4B, CASC3, SAMD4B, ZC3H11A, EZR, STRAP, ZC3H4, CCAR1, ANKHD1, NPM1, DNTTIP2, HNRNPF, MEX3D, U2AF1, SECISBP2, MPHOSPH10, CRKL, ZNF106, LSM14B, RPS6, EIF2S1, EIF3H, DKC1, SRPK1, RPL11, LSM8, IFIT5, DDX39A, RPL35, HNRNPA0, RBM10, NIP7, MRPS31, LIN28B, RBM26, DDX21, DLD, RPL17, WBP11, MRPL15, SF3B1, MRPL11, RBM33, UNK, SPEN, DUSP11, MRTO4, RBPMS, PRPF3, SPTBN1, APEX1, KHDRBS3, ILF2, TRIM25, PPIB, CSTF1, PRDX1, G3BP1, SNRPG, DDX54, EXOSC10, HSP90AB1, CDC5L, RBM45, TMPO, PTCD1, HNRNPUL1, SNRNP70, EIF3G, HNRNPA1, RPS12, SCAF11, PRRC2A, PTBP1, PEBP1, RPL5, NSA2, ISG20L2, MRPS28, SECISBP2L, RPS27, MKRN2, TNPO1, KHSRP, MRPL2, RBM3, RTCB, RBMS1, SRSF1, GRN, CCT4, BZW1, MRPS7, RSL1D1, HSPA8, MRPS11, PABPC4, CELF2, CTNNA1, EIF4ENIF1, NOSIP, RRP9, TRIM56, HDLBP, ALYREF, MRPL4, DSP, FAM120A, DDX56, ELAVL2, NONO, SRSF9, ARL6IP4, EIF3E, MTREX, MRPL3, CALR, STRBP, RPF1, PCBP3, ADK, KPNA2, SURF6, RDX, AKAP1, CCDC124, SF3A1, PTCD2, ATXN2L, NAP1L4, RPS3A, ALDH18A1, EIF4A3, RPL7L1, PPIF, EIF4B, DDX49, LAS1L, UTP23, GSPT1, NCBP2, NOL10, MEX3C, SND1, WDR43, DROSHA, TAF15, XRN2, LARP7, EIF3A, RBFOX2, RPL8
Column: supp_074856.120_Supplemental_TableS1.xlsx-Hs_RIC_2_of_7_Hentze_et_al-A1CF
Caption: Supplemental Material

Genes (1742): CEP152, POP7, ACO2, DAZAP1, ABHD12, USP8, CCT6A, EIF4G3, ZC3H11A, PIK3R4, DSC1, MTDH, NAA25, STAU2, TRIP12, RAB3D, TFB1M, NOP58, MPG, PAICS, ZCRB1, ZC3H14, USP36, TPR, MRPS35, STIP1, CENPF, STARD9, PNPT1, NFXL1, NSUN5, RTN4RL2, NMD3, LTN1, AP3B1, YKT6, MAP4K4, CEPT1, MRPS24, WDR75, PKM, MAPRE1, U2SURP, ABCC5, NIFK, TNPO1, GNAI2, CHD2, RPL9, SLFN11, FAM120C, POLR1F, NKRF, RBPMS2, ABCB1, ANKZF1, MARCKS, RAB2A, HEATR3, PRDX6, STT3A, EPRS1, TRIM56, SMARCA5, SNRNP70, MYG1, HNRNPUL2, EIF5, EEF1G, DHX40, SHMT2, ZC3H15, ZFP36L2, SLC1A5, ATXN10, GMPS, GATA3, ECPAS, IGF2R, NCBP1, SSBP1, RBM19, ADD1, GRSF1, MACROH2A1, PNN, LDHB, RPS26, NCAPG, SCAF1, FAM50A, RPL6, RNF213, CEP350, MCM5, RPS3, NOL6, MKRN2, PSMA7, RPS23, AP3D1, DHX29, RPF1, RPLP2, NOP9, TCOF1, EWSR1, DDX39B, KIF14, KATNA1, HSPA8, CCAR1, TRAP1, LBR, PGD, SET, MRPS16, HNRNPH3, SSB, ADCY6, ARCN1, CWC25, MEX3C, KCTD12, CBX3, KRI1, SNRNP200, GPC4, IPO4, QSOX2, HNRNPH1, CAD, EXOSC4, ESF1, LNPEP, LRRC47, DNAJC9, HNRNPA1, KLHDC4, APOBEC3B, SNRPA1, MKNK2, HMGB2, UTP25, ZNF326, ECE1, DDX42, RMP64, ZNF106, BRPF1, EIF4A2, PHIP, FASN, RPS5, GTPBP6, PAF1, RIOK1, RBM10, CTCF, AQR, RBMX, PSMD3, FTSJ3, FASTKD2, HADH, PRDX4, DNAJC8, TCF25, STRAP, SCARB2, DHX57, TSLIG3B, DCAF5, C12orf43, PRPF3, GGH, NBPF10, MRPL38, ATP2A2, S100A8, ODF2, HNRNPAB, HSP90B1, R3HCC1, S100A4, MSH2, NAT10, NUMA1, FRG1, PSPC1, PABPC4L, ABCD1, SAMD4B, TTF2, CSTF3, RPL26, SEZ6L2, S100A16, ARHGDIA, PFN1, CASC3, OTUD6B, DAP, SYNCRIP, SCAPER, SNRNP27, ADARB2, FAM193A, CLTC, PNO1, PRKDC, ZNF207, TBL2, ELAVL2, AKAP8, TNPO3, BMS1, MRPL18, EEF2, CACYBP, CPEB4, LRPPRC, IGHMBP2, NUP205, LMNB1, STAT3, RPS14, RSF1, GFPT1, HNRNPK, BRD2, SPART, PTBP2, RO60, RPL10, UBR5, ANXA1, MYO5A, PPIB, XRCC5, SMC1A, NXF1, MORF4L1, HDGF, MARS2, TARDBP, DDX31, SSR1, RAB1B, PLEC, SUGP2, UTP18, GOLGB1, DST, NUDT21, TMSB4X, BOP1, NELFE, CELF2, SAFB2, IK, RPL3, SLX9, NVL, BRCA1, KMT2A, VARS1, KHSRP, NOL11, CYFIP1, ARF1, KIDINS220, MTHFSD, RRBP1, SAFB, ECHS1, MRPS17, TEFM, SH3GL1, MAP1S, MCAT, DBN1, SLBP, FASTKD4, USP24, PYM1, MRPL19, MRPS26, UFM1, SAR1A, TMA16, PDCD11, DVL2, CCDC124, CARM1, TRAM1, USP10, NCBP3, FLYWCH2, RPS27, RPL38, MAP1B, TUFM, CLU, RAB6A, POLR1A, SELENBP1, MRPS30, FYTTD1, FAM234A, PATL1, POLR2B, IGF2BP3, EIF3L, GNL1, IWS1, FNBP4, NEFM, TATDN1, BCLAF1, SLC1A4, UBE2O, PRKRA, CORO1C, NGRN, LARP4, YARS1, EDF1, RPN1, FBXO5, ZC3HAV1, RPL37, FAM111A, IGF2BP1, LPCAT1, PUM2, PRPF8, MYH9, PUM1, MAP3K20, BYSL, CNBP, EIF1AD, DDX54, SCAF8, TOP2A, DRG2, HNRNPA2B1, YLPM1, CKAP4, RPL7A, PSME2, PPIG, HACD3, DDX60L, NIP7, ZC3H7A, TJP1, IQGAP1, PUM3, CANX, SEC63, KHDRBS3, GCN1, SREK1, TFB2M, PRPF31, MRPL57, RIF1, AKAP8L, TSFM, RPP25L, SPECC1L, KIZ, SETD2, ZC3H8, THADA, PLRG1, MRPL49, VAMP7, EIF5A, TARBP2, EIF4B, QKI, SRSF5, HARS1, MSI1, BPTF, CPNE8, SPOUT1, KIF1C, FKBP2, ANKRD17, PABPC1, CAPRIN1, NHERF1, RPL35, RPL18, C1orf122, RAVER1, ALKBH2, DIS3, ELAVL1, TRUB2, NOC2L, CCNT1, CAND1, CDC5L, CD2AP, DDX20, RPL8, MTRFR, TWF2, POLDIP3, SLC12A4, RBM26, RAMAC, NOC4L, DDX56, CCT5, TSLIG3A, HNRNPD, ANKLE2, MRPL16, RPL4, RAB1A, NEFL, BAZ1B, VDAC3, RPS19, ALDOA, DYNC1I2, RBM5, CASP14, SRSF11, PDLIM5, CDC37, MRPL21, MRPL41, MRPL44, XPO7, NOVA2, NUP155, BAX, GTF3C3, TRNAU1AP, ACIN1, ALMS1, TSR1, PPME1, UTP4, DDX55, EIF3J, RAB21, PTBP1, METTL3, SERPINB5, PRRC2A, SLC6A15, FAR1, EIF3C, RPL26L1, XRN2, CCT4, SND1, WDR3, ZNFX1, CALML5, SARS2, TGOLN2, CCT8, DNAJC1, SCAF4, ATP5F1B, HSPD1, IGSF3, ALCAM, RPL10A, IPO5, CDK4, YTHDF3, SARNP, DDX24, MRPL42, USP9X, RPL29, SCD, GDI2, NOB1, MCTS1, MAP4, RPS8, TXN, SRPRA, RPP30, RPS18, NOL9, CHD8, SRBD1, TIAL1, RPS17, CELF1, RPS2, CFL1, NSUN2, EIF3H, EXOSC9, G6PD, TTF1, SETD1A, MRPS33, CDH1, TRMT61B, CAP1, RBM3, SORL1, MYBBP1A, MRPL4, ATL3, PPAN, LRRFIP1, ITGA1, DSG2, DDX49, PRSS23, NSUN4, EIF3E, RPL11, KIF2C, VCP, RPS20, BRIX1, PPHLN1, FKBP4, S100A9, DCTN1, NPM3, MTERF4, UBE2L3, PDE3A, ABCF3, RRP1B, MALSU1, LZTS2, RBM15B, SLC12A9, RFC1, PPIE, TRMT10C, FTH1, RDX, GPATCH8, CAST, PAGE1, RPS12, DARS1, DUSP12, LRBA, GAPVD1, ZNF768, HSD17B12, TOP2B, HNRNPH2, PAK1IP1, TAF15, MRPS28, NIPBL, MRPL11, SF3A1, APOBEC3F, TIA1, SEMG1, DIAPH3, ARPP19, TMEM87A, PRMT3, ATRX, SF3B1, GPATCH4, SETD3, RBM25, SCAF11, LSM3, TRRAP, NUCLEOLIN, DCD, GNL3, DOCK7, RPL34, DEK, SLC4A2, TRIR, MBNL3, SLC16A1, PPIL4, TRMT61A, SNRPD1, NASP, SRSF3, SFPQ, SRP19, UTP23, RSL1D1, DENR, H2AZ2, MRPL3, PRORP, UBA52, OAS3, RPS19BP1, TTK, PABPC4, PSMB5, RBM42, RBM34, RBM12, PRKCSH, PDZD8, UTP6, TSNAX, H1-4, CTR9, DICER1, IFIT2, OLA1, ESRP2, LUC7L, PURA, NSRP1, RCN2, EIF3A, RBFA, YBX3, RNH1, DUSP11, MATR3, RPL7, RPL15, RPL12, CCDC47, GOLGA2, EFTUD2, SLC12A2, HYOU1, DDX1, PCYT1A, VDAC1, TENT4B, NAF1, ZC3H13, PWP2, ESYT1, SERBP1, RBM20, MEX3A, PDIA3, UBA1, RAB10, ATP13A1, CDKN2A, PPP2R5D, ANKHD1, SNRPD3, TMEM165, MYO1E, EMG1, CKAP2, XRN1, ISY1, XRCC6, DDX46, YTHDF1, NUP42, SRP68, NLE1, PLIN3, IQCE, FMR1, ATAD2, HNRNPR, C11orf98, RANBP2, CCDC59, MRPS27, PRPF38A, SUGP1, TPM4, SLC25A3, SUPT6H, RBBP6, ZC3H18, ANXA2, PPP1R10, SNW1, BCCIP, CPS1, MBOAT7, MRPS14, GNL2, RAB7A, DHX30, PFN2, IPO9, NKTR, TRMT1L, TPP2, KARS1, BCLAF3, TEX10, STAU1, TRIP6, TAGLN2, MSI2, PDCD4, HSPB1, POLR1G, UBR1, KRR1, RBM47, MAP2K3, MRPL17, RPP25, ITGA2, ATP5F1A, SF3B6, ABT1, RACK1, RPL36, RPN2, NCAPG2, POP1, SF1, UTP14A, MRPL45, URB1, PRRC2C, UBAP2, SNAPC4, SRPRB, NOMO1, PIN4, ICOSLG, CELF3, NAA16, TRIM26, PDS5A, TCP1, POP4, RPL27A, G3BP2, ABCA2, PHF5A, SF3B3, DHX38, TRIM33, RTF2, TRUB1, ITPR1, CRNN, SDHA, SYNE2, HSPA1B, PEG10, DDX27, CD44, FAU, TCERG1, LAS1L, GGNBP2, CPSF4, EDC4, HEXIM1, PSMD6, PTK7, RANBP10, CNOT1, RPL17, HADHA, MPHOSPH10, MRPS2, SEPTIN11, MOGS, RPL7L1, ZNF593, MRPL20, METTL8, RPL35A, MTERF1, PCBP2, SPATS2L, CHLSN, NOP2, TDRD3, VAPA, RCC2, RPL22, ADARB1, QTRT1, ASNS, MRPS31, RBM41, NPM1, TLN1, PARP12, SRP72, SNRPD2, CPSF7, MLPH, SRP54, AFF4, ABCE1, MRPL39, APEX1, ZMPSTE24, RNF111, GADD45GIP1, CAB39, EIF2S3, LRSAM1, TP53BP1, RRS1, DUS3L, CD58, MRPL40, EIF6, THRAP3, AKAP12, HNRNPLL, ATP2B1, SART1, GFRA1, R3HDM2, RPUSD3, DDX23, RBM4, MT-CO2, BTF3, MAZ, HNRNPL, NAA40, GTPBP1, PIEZO1, DDX3X, CHD1, CSDE1, NHP2, DDX17, NOL10, RPS11, TXNIP, RCC1L, PCBP3, RBM45, FANCI, ABCB7, TMA7, YBX1, L1CAM, MRPL24, BAG3, PPP6R3, CTPS1, MEX3D, RPLP0, XPO5, CCT2, LARP1, PPRC1, MDC1, AGO2, TBC1D31, BTF3L4, FXR2, IARS2, HLTF, PTPN1, RPS25, ASPM, YWHAZ, ELAC2, AFDN, BOD1L1, EPCAM, CFAP97, TOE1, PCNT, DDX28, ZC3H10, MYH14, SF3A3, BCDIN3D, CAPZB, SMC2, RC3H2, NAP1L4, DHX15, BAZ2B, CMSS1, TNRC6B, TAOK3, LYAR, TAP1, MACF1, RADX, FSCN1, ATP1A1, CNOT4, FLNA, NOSIP, HNRNPF, EIF2AK2, FARSB, RBIS, TXLNA, RPS21, SMPD4, RIOX2, NOLC1, HDLBP, TRIM28, ATG9A, RIOK3, TOP1, FXR1, DHX33, TTN, RAVER2, PES1, CALU, PRDX1, GTF2I, BZW2, GTPBP10, TMEM106B, TACO1, GNPTAB, ETFA, ZCCHC17, IARS1, GAR1, BASP1, AHSA1, RRP36, FLNB, EIF2S2, BRD4, DNAJA1, MRPL32, SNRPA, SRFBP1, LTV1, EXOSC10, MCM7, TBL3, ATXN2, UNK, RPL31, POR, LSM14B, RPRD2, DDX6, RRP7A, MTCH2, IPO7, DHX9, RIOK2, TPBG, HK2, CAT, UTP15, DDX5, WDR44, ALKBH5, RBM33, GTPBP8, HERC5, FUBP3, RPSA, SPCS2, NF1, CCNB1, HBS1L, ABCD3, PELP1, NOP16, SUPV3L1, ARID4B, STIM1, RPS6, TRMT6, RPS4X, SRPK2, EEF1A1, CGAS, RPL13, SMU1, PHGDH, SRRT, TSN, ZMAT5, RPS15, HDGFL2, PSIP1, RPP40, NFX1, SMC3, RANBP3, APP, ITPR3, VCL, RPL22L1, C1orf35, DHX36, MARCKSL1, CTIF, SEC61A1, TMTC3, NCOA5, AHNAK, SRRM2, UTP11, NUP160, CHMP4A, ZNF668, DDX50, CWF19L2, RBMX2, U2AF1, HIRIP3, WDR46, ITGA6, JPT2, NOP56, EIF4A3, CLUH, ESYT2, GLMN, MAK16, IMP4, BRD3, ZC3H4, H1-10, PPAT, ANXA7, ABCC1, PTPRJ, VAPB, ERAL1, CRIP2, RPS15A, ABCC4, MOV10, ANXA6, YWHAQ, PREB, YARS2, DHX37, ZMYM4, MAP7, RRM2, TKT, PTCD3, DNAJC2, EXOSC6, MTIF2, EIF4H, MRPL43, ATXN2L, KIF2A, BAZ1A, NGDN, PRR14L, SNRPB2, ABCF2, GEMIN5, UBAP2L, ZCCHC9, SF3B2, HSPH1, MTPAP, SRSF1, SLU7, HSPA9, RBM8A, TTLL12, RBM28, LMNA, NMT1, FSAF1, KIF5B, ZNF277, SF3B4, ZNF638, MRPS21, RBM39, MRPL10, MLLT1, NOL8, EIF4A1, CTTN, GIGYF2, ABCC2, RARS1, MRPL1, FARSA, VDAC2, PURB, YTHDF2, SMARCA4, HSPA4, DAP3, PCMT1, SRSF7, HNRNPU, RBM7, ZCCHC8, CALM3, SEC61B, BTAF1, MLEC, MRPL27, KNOP1, LUC7L2, HNRNPDL, GSR, CPSF6, NUP210, PARN, ARPC2, MRPS15, UPF2, UBR4, SRRM1, RPL18A, RPL23A, ELOA, FAM111B, PLXDC2, NONO, PPP1CB, LSM14A, MRPS18B, PKP1, CSTF2, HABP4, DIMT1, ASCC3, NAP1L1, SEC16A, DDX41, RPL13A, MTG2, SUPT5H, DNTTIP2, DCAF13, RPF2, MRPS9, NUP98, CHERP, JUP, RPL28, ALYREF, FKBP3, PODXL2, ENO1, MRM3, EZR, EXOSC3, PA2G4, FBLL1, EIF4G2, MRPS25, SUSD5, SDC4, MRPS18A, UFL1, MYADM, ZCCHC24, DKC1, CRNKL1, NUFIP1, SDAD1, PPP2R2A, LSG1, SERPINH1, MBNL1, WDR43, AEN, RRP12, CORO1B, BUB3, LSM2, AURKA, CTSC, CDK9, MEPCE, SECISBP2, MRPL28, WBP11, C8orf33, ETF1, KPNA2, CYP51A1, RPL36A, URB2, LARP4B, MYEF2, GAPDH, DDX18, SPATS2, PTPRG, DUSP23, EIF4ENIF1, SPEN, RBM22, GALNT2, RPL27, BRWD1, TUBA1C, PRPF38B, SART3, G3BP1, CIRSR, HMGB1, CACTIN, ANXA11, EBNA1BP2, AP3M1, MTG1, RPS13, DHX8, GTPBP4, WDR33, TSPYL1, ELP1, THUMPD1, KIF23, CSTF1, RBMS1, THOC2, POLRMT, CTNNA1, EMC1, LMAN2, ATP13A3, TMEM214, SLC4A7, MRPL14, PAK2, SLK, OTUD4, MYO1C, CHD4, MRM1, PHF6, CLPTM1L, MRPS23, GANAB, COPA, KPNA3, NKAP, LTA4H, R3HDM1, PDCD6IP, EML2, CCDC9, DDB1, MTERF3, PPIA, DHX16, FUBP1, GOLIM4, NCAPD2, EXOSC2, CYB5R3, SECISBP2L, PRPF6, GFM1, LIN28B, HCFC1, FRA10AC1, TSR3, PDIA4, PARP1, CBS, PRPF19, MIA3, PEBP1, ZCCHC3, DDX21, SUPT16H, ZW10, CDKAL1, RC3H1, TPX2, SLC3A2, SUN1, PGRMC1, HMGB3, DNAJC21, PABPN1, TM9SF3, PTRH2, SLC44A2, LIMA1, DDX39A, IFIT5, SEC22B, ZDBF2, MRPS18C, DSG1, RPS3A, SRSF9, SACM1L, RETSAT, PINX1, ZC3HAV1L, MFAP1, YTHDC1, IMP3, PSMB1, MRTO4, POLR2A, CDH10, ACADM, TMED10, TMEM63B, EIF3B, UTP20, RBM12B, NNT, SBDS, PTCD1, DROSHA, ASPH, GEMIN4, APC, PKP3, HNRNPA3, SLIRP, RPS27L, PHRF1, RALY, MEX3B, SLTM, EEF1A2, ESRP1, RPS9, RPL30, PTGFRN, ZCCHC7, SON, ILF2, NOA1, MSN, SPAG9, SCYL1, DVL3, UPF3B, CCT3, CDC6, OXA1L, TRA2B, WDR1, NEMF, HSP90AA1, NTPCR, RRP15, DDX47, PLIN4, MRPS11, GCLM, PRMT1, FNDC3B, SIGIRR, AKAP9, UBTF, RPS16, RBM15, NOL12, C1orf52, SRPK1, NACA, SAP18, HNRNPC, KIF11, GRWD1, FAM120B, MDH2, U2AF2, ICAM1, RRP1, KRT18, FBL, RPL37A, RBMS2, TUBB, CCDC137, CDV3, TIMM44, CHTOP, SPTAN1, COIL, ITGB1, AKAP1, RUVBL1, SYF2, EIF2A, PHF3, KTN1, FH, XBP1, DDX10, C18orf21, METTL15, RPL24, TMEM131, GNL3L, PLS3, RCL1, GUF1, VIM, LRRC59, PPM1G, TFRC, BZW1, SPTBN1, DBR1, SRP14, EIF2S1, RNMT, STOM, STAG2, MRPS7, API5, RPS10, CDC40, CD55, VIRMA, FIP1L1, PRDX2, CSE1L, GTF2F1, NOP53, METAP1, ATP1B1, MKI67, SEPTIN9, BIRC6, RPL5, DDX51, ITGA3, RPS7, P4HB, MRPL23, LLPH, COPB1, PDCD6, CDC73, RPL19, XPO1, MCM3, RBM14, TP53, NAA15, METTL17, RPS28, HUWE1, PALLD, PUF60, NUP93, TAGLN, CSTB, NOL7, IBTK, MRPS5, SNRNP40, FCF1, RPL14, MRPL9, AATF, MYOF, DRG1, NUDC, RRP8, HEATR1, CA2, PGK1, MRPL51, MRPL48, EML4, MYH10, PEF1, OASL, MTREX, DIDO1, RUVBL2, EEF1D, PELO, HTATSF1, TOR4A, EIF3D, TXLNG, YBX2, KPNB1, HARS2, BOLA2, MRPL15, PCBP1, MYL6, GNAS, H4C1, DDX19A, APOB, NPTN, NUDT16L1, CLIC1, EEIG2, RECQL, TMPO, PTCD2, ISG20L2, NSA2, RRP9, FANCD2, DDX52, PRRC2B, ACTN4, SLC12A7, MTHFD1, CSNK1A1, NUP188, TCEA1, MDN1, EPB41L2, TRIO, HSP90AB1, TRIM25, GGCT, ERI1, TMEM131L, SF3A2, RPUSD4, HELZ, CCT7, NPC1, CS, LARP7, DDX43, SRSF6, H1-0, LARS1, LRRC40, SMNDC1, GSPT1, MRPL22, ALDH18A1, SERPINB6, ZNF598, ICE1, SPTY2D1, ZFC3H1, MTHFD1L, NCAPD3, TUT7, USP7, AGRN, CCDC86, TUT4, HELZ2, NUFIP2, MRPL34, CCAR2, RBFOX2, PUS7, PDAP1, KMT2D, PPP1CA, ZNF385A, PCM1, VTA1, ARL6IP4, TOP3B, SLC7A2, BUD23, CIP2A, LARP1B, HNRNPM, SNRPG, IFI16, SURF6, NOP14, CKAP5, RTF1, CTNND1, TM9SF2, ZNF771, RAB14, NOC3L, TXNRD1, AGO1, LSM8, TARS1, FNDC3A, UBE2T, LDHA, DSP, ZFR, ZMYND8, TFAM, STRBP, RANBP1, SKIC2, KHDRBS1, GTF2B, IGF2BP2, DLD, PRP4K, UPF1, CEP131, EMD, RCC1, S100A7, ALG3, COPB2, RPS24, CPSF1, MRPS10, ABCF1, TRMT1, IGF1R, GON4L, PTBP3, RBMXL1, PLCB3, MRPL47, RBM27, CSRP1, MRPL37, EIF5B, SUB1, ARHGAP17, PDIA6, FEN1, CKB, MCRIP2, METTL16, DYNC1H1, CWC22, NOP10, PQBP1, AHCTF1, YTHDC2, CIRBP, PLA2G4A, GDA, CBX8, RBPMS, ADCY3, WNK1, PRPF40A, PFKP, EIF1, EIF3G, REXO4, ZRANB2, MRPS34, SMC4, ASCC2, ZNF346, EFHD2, SRSF12, HNRNPA0, MANF, FASTKD1, SURF2, PSMD2, FAM120A, HSPA5, ILF3, RPL21, EIF2D, IFRD1, SNU13, SRCAP, UTP3, RBM38, ADAR, CALD1, MRPL13, HNRNPUL1, EIF1AX, MAGEB2, AP2B1, CSTF2T, TBC1D9B, TMEM237, ZNF622, NUSAP1, RBM6, EIF4G1, HEATR6, TSPYL5, XPOT, RAN, GART, MRPL2, IL1RAP, GTF3C1, RTCB, FN1, ERMP1, RPA1, FUS, RPL23, RPL32, METAP2, DEPDC1B, SEH1L, WDR6, RBM4B, BCAP31, ZC3H7B, EPPK1, LSM4, CEBPZ, SRP9, H1-5, AZGP1, RPP38, SRSF10, PUS1, SNRPB, FAM149B1, PAK4, WDR36, MBNL2, NARS1, PRC1, ADNP, USO1, NOM1
Column: supp_074856.120_Supplemental_TableS1.xlsx-ihRBPome_Trendel_et_al-AARS
Caption: Supplemental Material

Paper: PMC7430673 (part 2 of 3)
